Paper: PMC6060994
Source: Rummagene, which extracts columns of genes from supplementary tables. Genes are given as human symbols even where the study used another organism, and not in the table's order.

Column: 13353_2018_439_MOESM4_ESM.xlsx-Sheet1-Unnamed_2; 13353_2018_439_MOESM3_ESM.xlsx-Table_S2B-Unnamed_7
Caption: across 16 genes were identified in 22 pure sorted lung adenocarcinomas. Sixteen mutations of **3**  Germline mutations identified using sorted cell sequencing (XLSX 18 kb)
Genes (17): PDGFRA KIT STK11 GNAQ FGFR2 EGFR RB1 SMO FGFR3 ATM RET HRAS APC ALK TP53 PTEN PIK3CA

Column: 13353_2018_439_MOESM3_ESM.xlsx-Table_S2A-Unnamed_7
Caption: in variants were displayed even in the same tumor FFPE samples (Mafficini et al. **2**)  A. Variants in sorted pure stromal cells. B. Variants in sorted pure stromal cells and sorted pure tumor cells C. Variants in sorted pure tumor cells (XLSX 24 kb)
Genes (15): TP53 ATM FGFR1 PIK3CA HRAS RET FLT3 CTNNB1 FBXW7 RB1 GNAQ SMAD4 APC EGFR ABL1

Column: 13353_2018_439_MOESM3_ESM.xlsx-Table_S2C-Unnamed_7
Genes (16): APC EGFR RB1 NRAS PTEN KIT IDH1 CDKN2A KRAS PIK3CA TP53 SMAD4 CTNNB1 HRAS JAK3 GNAQ
